Gene lists read by software from the paper's tables and supplementary files (Rummagene). Names were converted to human gene symbols, whatever the organism studied; row order is not kept.

Genes (58): AMPD3 AREL1 ARL17A ARL17B BIN3 BTN3A2 CAB39L CAMLG CCAR2 CCDC158 CD38 CHRNB1 CTSB DDRGK1 DNAH17 FAM47E GAK GPANK1 GPNMB HIP1R HLA-C KANSL1 KAT8 KCNIP3 KIF21B LRRC37A2 LSM7 MCCC1 NCKIPSD NMD3 NSF NUP42 PCGF3 PGS1 PM20D1 PSORS1C1 RAB29 RFT1 RILPL2 SCARB2 SEC23IP SH3GL2 SKIC2 STX4 SYT17 TMEM163 TMEM175 TUBG2 TXNDC15 UVSSA WDR6 WNT3 WWOX ZBED11 ZKSCAN8 ZNF589 ZNF646 ZNF668
Column: media-4.xlsx-Selection_Astrocytes-Gene; media-4.xlsx-SelectionDS_Astrocytes-Gene

Genes (49): AREL1 ARL17A ARL17B BIN3 BTN3A2 CAB39L CAMLG CCAR2 CD38 CHRNB1 CTSB DDRGK1 DNAH17 GAK GCH1 GPANK1 GPNMB HIP1R HLA-C HLA-DQB1 ITGA8 KANSL1 KAT8 KCNIP3 LSM7 MCCC1 NMD3 NSF NUP42 PCGF3 PGS1 PRSS3 RAB29 RILPL2 SCARB2 SEC23IP SH3GL2 STX4 SYT17 TMEM175 TUBG2 TXNDC15 UVSSA WDR6 WWOX ZBED11 ZKSCAN8 ZNF589 ZNF646
Column: media-4.xlsx-Selection_Endothelial_Cells-Gene

Genes (68): AMPD3 AREL1 ARL17A ARL17B BIN3 BRIP1 BTN3A2 CAB39L CAMLG CCAR2 CCDC158 CD38 CDC25A CHRNB1 CTSB DDRGK1 DNAH17 FAM47E GAK GCH1 GPANK1 GPNMB HIP1R HLA-C HLA-DQB1 ITGA8 KANSL1 KAT8 KCNIP3 KIF21B LRRC37A2 LSM7 MCCC1 NCKIPSD NMD3 NSF NUP42 PCGF3 PGS1 PM20D1 PROM2 PRSS3 PSORS1C1 RAB29 RFT1 RILPL2 SCARB2 SEC23IP SH3GL2 SKIC2 SLC26A1 SLC35G6 SPPL2C STX4 SYT17 TMEM163 TMEM175 TUBG2 TXNDC15 UVSSA WDR6 WNT3 WWOX ZBED11 ZKSCAN8 ZNF589 ZNF646 ZNF668
Column: media-4.xlsx-Selection_GABA_Neurons-Gene

Genes (74): AMPD3 AREL1 ARL17A ARL17B BIN3 BRIP1 BTN3A2 CAB39L CAMLG CCAR2 CCDC158 CD38 CDC25A CHRNB1 CTSB DDRGK1 DNAH17 EIF3C FAM47E GAK GCH1 GPANK1 GPNMB HIP1R HLA-C HLA-DQA1 HLA-DQB1 HLA-DRB1 ITGA8 KANSL1 KAT8 KCNIP3 KIF21B LRRC37A LRRC37A2 LSM7 MCCC1 NCKIPSD NMD3 NOD2 NSF NUP42 PCGF3 PGS1 PM20D1 PROM2 PRSS3 PSORS1C1 RAB29 RFT1 RILPL2 SCARB2 SEC23IP SH3GL2 SKIC2 SLC26A1 SLC35G6 SPPL2C STX4 SYT17 TMEM163 TMEM175 TRIM72 TUBG2 TXNDC15 UVSSA WDR6 WNT3 WWOX ZBED11 ZKSCAN8 ZNF589 ZNF646 ZNF668
Column: media-4.xlsx-Selection_GLU_Neurons-Gene

Genes (49): AMPD3 AREL1 ARL17A ARL17B BIN3 BTN3A2 CAB39L CCAR2 CTSB DDRGK1 GAK GCH1 GPANK1 GPNMB HLA-C HLA-DQA1 HLA-DQB1 HLA-DRB1 KANSL1 KAT8 KIF21B LRRC37A2 LSM7 MCCC1 NMD3 NOD2 NSF NUP42 PCGF3 PGS1 RAB29 RFT1 RILPL2 SCARB2 SEC23IP SH3GL2 STX4 SYT17 TMEM163 TMEM175 TUBG2 TXNDC15 UVSSA WDR6 WWOX ZBED11 ZKSCAN8 ZNF589 ZNF646
Column: media-4.xlsx-Selection_Microglia-Gene; media-4.xlsx-SelectionDS_Microglia-Gene

Genes (47): AREL1 ARL17A ARL17B BIN3 BTN3A2 CAB39L CAMLG CCAR2 CCDC158 CTSB DDRGK1 GAK GPANK1 GPNMB HIP1R HLA-C ITGA8 KANSL1 KAT8 KCNIP3 KIF21B LRRC37A2 LSM7 MCCC1 NMD3 NSF NUP42 PCGF3 PGS1 RAB29 RILPL2 SCARB2 SEC23IP SH3GL2 STX4 SYT17 TMEM163 TMEM175 TUBG2 TXNDC15 UVSSA WDR6 WWOX ZBED11 ZKSCAN8 ZNF589 ZNF646
Column: media-4.xlsx-Selection_OPCs-Gene

Genes (58): AMPD3 AREL1 ARL17A ARL17B BIN3 BTN3A2 CAB39L CAMLG CCAR2 CCDC158 CD38 CHRNB1 CTSB DDRGK1 DNAH17 FAM47E GAK GPANK1 GPNMB HIP1R HLA-C ITGA8 KANSL1 KAT8 KCNIP3 KIF21B LRRC37A2 LSM7 MCCC1 NCKIPSD NMD3 NSF NUP42 PCGF3 PGS1 PROM2 PRSS3 PSORS1C1 RAB29 RFT1 RILPL2 SCARB2 SEC23IP SH3GL2 SKIC2 STX4 SYT17 TMEM163 TMEM175 TUBG2 TXNDC15 UVSSA WDR6 WWOX ZBED11 ZKSCAN8 ZNF589 ZNF646
Column: media-4.xlsx-Selection_Oligodendrocytes-Gene; media-4.xlsx-SelectionDS_Oligodendrocytes-Gene

Genes (35): AMPD3 AREL1 ARL17B BIN3 CAB39L CCAR2 CD38 CTSB DDRGK1 GAK HIP1R HLA-C KANSL1 KIF21B MCCC1 NMD3 NSF NUP42 PCGF3 PGS1 RAB29 RILPL2 SCARB2 SEC23IP SH3GL2 SYT17 TUBG2 TXNDC15 UVSSA WDR6 WWOX ZBED11 ZKSCAN8 ZNF589 ZNF646
Column: media-4.xlsx-NoSelection_Astrocytes-Gene

Genes (25): AREL1 BIN3 CAB39L CCAR2 CD38 CTSB DDRGK1 GAK GCH1 HLA-C KANSL1 MCCC1 NMD3 NUP42 PCGF3 PGS1 RILPL2 SCARB2 SEC23IP SH3GL2 SYT17 UVSSA WDR6 WWOX ZKSCAN8
Column: media-4.xlsx-NoSelection_Endothelial_Cells-Gene

Genes (59): AMPD3 AREL1 ARL17A ARL17B BIN3 BRIP1 BTN3A2 CAB39L CAMLG CCAR2 CCDC158 CTSB DDRGK1 DNAH17 FAM47E GAK GCH1 GPANK1 GPNMB HIP1R HLA-C ITGA8 KANSL1 KAT8 KCNIP3 KIF21B LRRC37A2 LSM7 MCCC1 NCKIPSD NMD3 NSF NUP42 PCGF3 PGS1 PM20D1 PRSS3 RAB29 RFT1 RILPL2 SCARB2 SEC23IP SH3GL2 SKIC2 STX4 SYT17 TMEM163 TMEM175 TUBG2 TXNDC15 UVSSA WDR6 WNT3 WWOX ZBED11 ZKSCAN8 ZNF589 ZNF646 ZNF668
Column: media-4.xlsx-NoSelection_GABA_Neurons-Gene

Genes (65): AMPD3 AREL1 ARL17A ARL17B BIN3 BRIP1 BTN3A2 CAB39L CAMLG CCAR2 CCDC158 CD38 CHRNB1 CTSB DDRGK1 DNAH17 FAM47E GAK GCH1 GPANK1 GPNMB HIP1R HLA-C HLA-DQA1 ITGA8 KANSL1 KAT8 KCNIP3 KIF21B LRRC37A2 LSM7 MCCC1 NCKIPSD NMD3 NSF NUP42 PCGF3 PGS1 PM20D1 PROM2 PRSS3 PSORS1C1 RAB29 RFT1 RILPL2 SCARB2 SEC23IP SH3GL2 SKIC2 SPPL2C STX4 SYT17 TMEM163 TMEM175 TUBG2 TXNDC15 UVSSA WDR6 WNT3 WWOX ZBED11 ZKSCAN8 ZNF589 ZNF646 ZNF668
Column: media-4.xlsx-NoSelection_GLU_Neurons-Gene

Genes (25): AMPD3 CCAR2 CTSB GAK GCH1 GPNMB HLA-C HLA-DQA1 HLA-DQB1 KANSL1 MCCC1 NOD2 NSF NUP42 PCGF3 PGS1 RAB29 RILPL2 SCARB2 SEC23IP SYT17 TMEM163 WDR6 WWOX ZNF589
Column: media-4.xlsx-NoSelection_Microglia-Gene

Genes (23): CAB39L CTSB DDRGK1 GAK GPNMB HIP1R ITGA8 KANSL1 KCNIP3 MCCC1 NMD3 NUP42 PCGF3 PGS1 SCARB2 SEC23IP SH3GL2 SYT17 TMEM163 WDR6 WWOX ZKSCAN8 ZNF589
Column: media-4.xlsx-NoSelection_OPCs-Gene

Genes (33): AMPD3 AREL1 ARL17A ARL17B BIN3 CAB39L CCAR2 CTSB DDRGK1 DNAH17 GAK HIP1R KANSL1 MCCC1 NMD3 NUP42 PCGF3 PGS1 PSORS1C1 RAB29 RILPL2 SCARB2 SEC23IP SH3GL2 SYT17 TUBG2 TXNDC15 UVSSA WDR6 WWOX ZBED11 ZKSCAN8 ZNF589
Column: media-4.xlsx-NoSelection_Oligodendrocytes-Gene

Genes (44): AREL1 ARL17B BIN3 BTN3A2 CAB39L CCAR2 CD38 CTSB DDRGK1 GAK GCH1 GPANK1 GPNMB HIP1R HLA-C HLA-DQB1 ITGA8 KANSL1 KAT8 LSM7 MCCC1 NMD3 NSF NUP42 PCGF3 PGS1 PRSS3 RAB29 RILPL2 SCARB2 SEC23IP SH3GL2 STX4 SYT17 TMEM175 TUBG2 TXNDC15 UVSSA WDR6 WWOX ZBED11 ZKSCAN8 ZNF589 ZNF646
Column: media-4.xlsx-SelectionDS_Endothelial_Cells-Gene

Genes (66): AMPD3 AREL1 ARL17A ARL17B BIN3 BRIP1 BTN3A2 CAB39L CAMLG CCAR2 CCDC158 CDC25A CHRNB1 CTSB DDRGK1 DNAH17 FAM47E GAK GCH1 GPANK1 GPNMB HIP1R HLA-C HLA-DQB1 ITGA8 KANSL1 KAT8 KCNIP3 KIF21B LRRC37A2 LSM7 MCCC1 NCKIPSD NMD3 NSF NUP42 PCGF3 PGS1 PM20D1 PROM2 PRSS3 PSORS1C1 RAB29 RFT1 RILPL2 SCARB2 SEC23IP SH3GL2 SKIC2 SLC35G6 SPPL2C STX4 SYT17 TMEM163 TMEM175 TUBG2 TXNDC15 UVSSA WDR6 WNT3 WWOX ZBED11 ZKSCAN8 ZNF589 ZNF646 ZNF668
Column: media-4.xlsx-SelectionDS_GABA_Neurons-Gene

Genes (73): AMPD3 AREL1 ARL17A ARL17B BIN3 BRIP1 BTN3A2 CAB39L CAMLG CCAR2 CCDC158 CD38 CDC25A CHRNB1 CTSB DDRGK1 DNAH17 EIF3C FAM47E GAK GCH1 GPANK1 GPNMB HIP1R HLA-C HLA-DQA1 HLA-DQB1 HLA-DRB1 ITGA8 KANSL1 KAT8 KCNIP3 KIF21B LRRC37A2 LSM7 MCCC1 NCKIPSD NMD3 NOD2 NSF NUP42 PCGF3 PGS1 PM20D1 PROM2 PRSS3 PSORS1C1 RAB29 RFT1 RILPL2 SCARB2 SEC23IP SH3GL2 SKIC2 SLC26A1 SLC35G6 SPPL2C STX4 SYT17 TMEM163 TMEM175 TRIM72 TUBG2 TXNDC15 UVSSA WDR6 WNT3 WWOX ZBED11 ZKSCAN8 ZNF589 ZNF646 ZNF668
Column: media-4.xlsx-SelectionDS_GLU_Neurons-Gene

Genes (44): AREL1 ARL17B BIN3 BTN3A2 CAB39L CAMLG CCAR2 CCDC158 CTSB DDRGK1 GAK GPANK1 GPNMB HIP1R HLA-C ITGA8 KANSL1 KAT8 KCNIP3 KIF21B LRRC37A2 LSM7 MCCC1 NMD3 NSF NUP42 PCGF3 PGS1 RAB29 SCARB2 SEC23IP SH3GL2 SYT17 TMEM163 TMEM175 TUBG2 TXNDC15 UVSSA WDR6 WWOX ZBED11 ZKSCAN8 ZNF589 ZNF646
Column: media-4.xlsx-SelectionDS_OPCs-Gene

Genes (92): AMPD3 AREL1 ARL17A ARL17B BIN3 BRIP1 BTN3A2 C8orf58 CAB39L CAMLG CCAR2 CCDC158 CD38 CDC25A CHRNB1 CRLS1 CSNK2B CTSB CYP21A2 DDRGK1 DNAH17 EFNA4 EIF3C FAM47E GAK GCH1 GPANK1 GPNMB HIP1R HLA-C HLA-DOB HLA-DQA1 HLA-DQB1 HLA-DRB1 HLA-DRB5 HSD17B1 ITGA8 KANSL1 KAT8 KCNIP3 KIF21B LRRC37A LRRC37A2 LSM7 MCCC1 MMRN1 NCKIPSD NMD3 NOD2 NPIPB7 NPIPB9 NSF NUP42 PCGF3 PGS1 PM20D1 PROM2 PRSS3 PRSS36 PSORS1C1 RAB29 RFT1 RHEX RILPL2 RIMS2 RPP21 SCARB2 SEC23IP SH3GL2 SKIC2 SLC26A1 SLC35G6 SPNS1 SPPL2C STX4 SYT17 TAP2 TMEM108 TMEM163 TMEM175 TRIM72 TUBG2 TXNDC15 UVSSA WDR6 WNT3 WWOX ZBED11 ZKSCAN8 ZNF589 ZNF646 ZNF668
Column: media-5.xlsx-PD-Gene

Genes (90): ACACA ACSS3 ADHFE1 AQP4 ATP10D ATRNL1 BAG3 BCO1 BCR CABLES1 CADM2 CCNJL CD84 CHRM3 CLK4 CLPSL1 COL23A1 CPNE5 CSGALNACT1 DDIT4 DDX25 DIS3 DNM1 DOCK8 DTX1 EIF1B ELAVL4 FBXO7 FHOD3 FRMD4A FSTL4 GABRG1 GIGYF2 GOLGA4 GPATCH2 GPC5 GRID2 GRIN1 GRIN2B HIF1A HIKESHI HLA-F HTR1E HTR4 IGSF21 INTS1 ITGB5 KCNN3 KIF5B LANCL1 LARP7 LCP1 LSAMP MAP4K4 MEGF10 MOG MRAS NCEH1 NDRG2 NFATC2 NRF1 PFN2 PGBD5 PHACTR4 PITPNC1 PLCB2 PLEKHA5 PPP3CA PRDM11 PRKD3 PRPF6 PTPRD PTPRE RAB40C RBM47 RGS1 RGS12 RGS6 RGS7BP RHBDL3 ROGDI SEMA4B SLC25A26 SOX5 SVEP1 SYT1 TBC1D22A TGFA TRIM38 UCHL3
Column: media-5.xlsx-GTEx-Gene; media-5.xlsx-GTEx-ID

Paper: PMC11343128
